Paper: PMC9483601
Source: Rummagene, which extracts columns of genes from supplementary tables. Genes are given as human symbols even where the study used another organism, and not in the table's order.

Column: main.nxml--MODEL_ID
Caption: engaged in enzyme regulation, catalytic activity, transporter, and transferase activity, respectively, as shown in **Table 6**  Functional enrichment of POTE paralogsPOTEAPOTEBPOTE-B2POTEB3POTECPOTEDPOTEEPOTEFPOTEGPOTEHPOTEIPOTEJPOTEKPPOTEM
Genes (13): POTEA, POTEB, POTEB2, POTEB3, POTEC, POTED, POTEE, POTEF, POTEG, POTEH, POTEI, POTEJ, POTEM

Column: main.nxml--S_No
Genes (12): POTEA, POTEB, POTEB3, POTEC, POTED, POTEE, POTEF, POTEG, POTEH, POTEI, POTEJ, POTEM
